Paper: PMC11368920 (part 1 of 2)
Source: Rummagene, which extracts columns of genes from supplementary tables. Genes are given as human symbols even where the study used another organism, and not in the table's order.

Column: 41431_2023_1326_MOESM3_ESM.xlsx-Sheet1-Unnamed_9
Genes (28): PRDM1, SUGCT, C8orf48, PRAG1, SEMA4B, PARD6G, WNT10A, EDNRA, H1-5, FCHO2, CSTA, BCL11A, PNPLA3, DBX1, TIMP3, TBX18, ANKRD55, DLG1, SHB, SPRY2, ADAMTS18, SOAT1, FGF10, ERRFI1, MYEOV, SOX7, BORCS5, CLEC16A

Column: 41431_2023_1326_MOESM4_ESM.xlsx-Sheet1-Unnamed_12
Genes (16): FASN, CCDC57, DPF2, PCNX3, FRMD8, POLA2, TSPAN8, CDC42BPG, SLC16A3, FADS3, AP5B1, TMEM258, ZNRF3, NAALADL1, C22orf31, FADS2

Column: 41431_2023_1326_MOESM5_ESM.xlsx-Sheet1-Unnamed_4; 41431_2023_1326_MOESM5_ESM.xlsx-Sheet1-Unnamed_13
Genes (15): ZNRF3, XBP1, PPP1R27, C22orf31, KREMEN1, LGR5, FASN, FEN1, CCDC57, TUT1, CDC42BPG, TMEM258, TTC28, RASGRP2, FADS2

Column: 41431_2023_1326_MOESM6_ESM.xlsx-Sheet1-Table_S5_Top_400_genes_from_the_MAGMA_gene-based_analysis_for_acne
Genes (364): MYRF, KIF21B, RFX3, CSNK1D, HCAR3, CSTA, SERPINA6, PYCR1, OR14J1, CPVL, STIP1, AVIL, SPECC1L, C22orf31, RAPGEF5, PIK3R3, MRPS28, SNRNP35, CYP27B1, BABAM2, RILPL1, GPI, IDH2, ALG12, UBA2, ZSCAN12, MEI1, FGF1, RSRC2, ZNF766, ANGPTL3, BRD1, CCDC134, ZCCHC8, GAL3ST3, RALB, FEZF2, ZNF282, MPZL1, MAGEB18, UBE2T, FAU, RERE, HCAR2, PIM3, C6orf47, IL1B, SYN3, IL1RN, ZSCAN23, SPPL2A, ZNF786, AGAP2, LUZP1, RANBP17, ZFPL1, CDK4, HLA-F, TRPT1, PDGFB, BNC2, ZNF311, MAS1L, CLIC4, ZC3H7B, VSTM4, LIPC, SYVN1, CDCA5, PDHX, ZNF16, CIMIP6, AFG2A, CD3E, CCDC57, WFIKKN1, ZBTB7C, DLG1, ARHGAP10, MIX23, SKIDA1, FEV, FABP2, TUBA3E, PPT2, PAG1, DTX3, CIMIP5, LINGO4, MZT2B, FAM110D, EDNRA, SPDYC, ZSCAN16, METTL1, LTBP3, MYEOV, NKAPL, ZSCAN31, RORC, EIF4A1, P4HA2, SART1, ASAP2, TNPO1, ZNF425, FASN, RDH10, ZNRD2, NOTUM, FEN1, RBFA, GRK3, MAPRE1, FHOD3, PRRT1, SLC22A4, CNNM2, SHBG, CCDC74B, MARCHF9, H1-6, TMCC2, CPNE5, SYT2, OR2H1, BTN2A1, ZNRF3, TDRKH, CTDSP2, H2BC4, ROCK2, OGFOD3, MAF, FERMT3, IQGAP1, ARL3, FADS2, NGRN, GMDS, DEXI, GDPGP1, H2BC13, CYP17A1, FOXO1, H4C3, HSPA1B, SLC1A2, FGF13, LAMC1, SLC30A10, PDLIM4, UBQLN1, SAMM50, OGFOD2, ZFP57, PSMA6, FGFR2, SFRP1, ITGA2, DUSP16, TNPO3, AP5B1, PDCD2L, RRP12, RNASEH2C, SLC16A3, H4C11, SUGCT, EHD1, USP1, MAJIN, MTRFR, POTEF, ATP1B2, H1-5, HLA-DQA1, CD68, TMEM258, SCAND3, SFXN2, BST2, CDK2AP1, GTF3C5, PARP12, OR12D3, DOCK7, NSMCE2, ELF3, FAM89B, ZKSCAN3, KLF3, ARMC8, MDM4, B4GAT1, SYTL4, BORCS7, ABT1, HLA-B, EHBP1, FGF10, CLIP1, LAMC2, BTN3A3, PRORP, KPNA1, CCDC160, IGSF1, BATF2, PRKAG3, PARD6G, KAT5, SLC25A45, ITGA1, SYT12, ZBED4, TSPAN8, NPAS2, ADCY3, RPL7, PTPN7, GRM5, CDK5RAP1, SCYL1, MTUS1, L3MBTL3, LGR6, RNF5, ZSCAN9, SOX7, LIF, TIGD3, IRS4, GARRE1, ZKSCAN4, BLK, ARL2, C4A, SLC22A5, H1-4, IRX2, COL4A6, SLC29A2, H2BC15, TRAF3IP3, SEMA4B, ZNF398, OR11A1, MOG, CSF2, LYPLAL1, ARL6IP4, CDC42BPG, PDIK1L, H2BC5, SIPA1, CIB1, CHIC1, ZKSCAN8, FCHO2, TUFT1, MTMR3, RAB3IL1, SH3PXD2A, BRMS1, FST, ZNF165, PRDM1, EHBP1L1, WDR5B, SLC4A1AP, FAM167A, PPP1R3B, MCRIP2, TRIM15, CATSPERH, PIK3R1, ZNF184, CEMP1, FADS1, OR5V1, TIMM17A, NAALADL1, MRPL49, COL4A5, TBPL1, NUDT22, H3C12, WDFY4, OS9, SMPD4, FAM162A, TIMP3, ZNF774, PPP1R12B, RNF220, HCAR1, TRABD, EEF1AKMT3, PTPRS, FGF2, PC, TRIM26, WNT10A, AMDHD2, RNPEP, H2AC13, COL4A4, XBP1, MACROD1, METTL26, PGBD1, BORCS5, PINX1, AGMO, WNT6, IFNA13, AS3MT, CATSPER1, FRMD8, MYADML2, TRIM27, XKR6, B4GALNT1, CRELD2, DPF2, TIMP4, SOX9, RIN1, CCDC117, MFHAS1, PITPNM2, CLEC17A, IRF5, SAPCD2, FADS3, NUDT6, OVOL1, HLA-DQB1, MTIF3, WTIP, KREMEN1, TTLL13, ASXL2, CLEC16A, H2AC6, TSFM, F10, NT5C2, DNMT3B, PCNX3, SAC3D1, OAZ3, EFCAB8, SNX15, IL17C, ACTN1, SLC66A3, FLRT1, VPS51, NR3C1, ARHGEF25, TRIM31, SENP3

Column: 41431_2023_1326_MOESM6_ESM.xlsx-Sheet1-Unnamed_9
Genes (372): FADS3, PPT2, SH3PXD2A, FRMD8, MAJIN, DNMT3B, WFIKKN1, ZFPL1, RNASEH2C, CDC42BPG, RDH10, HLA-B, MAGEB18, ZSCAN12, ITGA2, NPAS2, DOCK7, PDHX, PYCR1, PRRT1, CD68, SLC30A10, GRM5, SAC3D1, B4GALNT1, CPNE5, IL1RN, CATSPERH, EHBP1L1, RANBP17, FOXO1, CSNK1D, BTN2A1, CCDC57, SLC1A2, AGAP2, CSF2, CYP17A1, COL4A5, TRIM27, PRDM1, MYADML2, CCDC74B, TDRKH, SYN3, PGBD1, MTMR3, BORCS5, SNX15, PRKAG3, TRABD, RILPL1, HCAR2, MFHAS1, H2BC17, SLC22A5, CDCA5, ROCK2, ASXL2, ACTN1, H1-6, BORCS7, SERPINA6, OS9, FEZF2, MDM4, MZT2B, UBA2, TRPT1, CD3E, PPP1R12B, RERE, TIMM17A, PCNX3, H4C13, SYT2, PDIK1L, ZSCAN23, TNPO1, ARL3, ITGA1, SYT12, VSTM4, MAS1L, MARCHF9, SAMM50, EIF4A1, MACROD1, HLA-F, RFX3, LINGO4, H4C12, TSFM, RIN1, GPI, SCYL1, CLEC17A, H2AC16, AP5B1, GDPGP1, SAPCD2, TRAF3IP3, BRMS1, CYP27B1, ALG12, SPECC1L, PRORP, LYPLAL1, NAALADL1, RNF220, ZNF282, ZBTB7C, ZNF774, SIPA1, SFRP1, MTUS1, MOG, VPS51, OGFOD3, IRS4, SHBG, ZNF766, CTDSP2, FLRT1, H2AC15, CLIC4, CATSPER1, LGR6, C6orf47, CIMIP5, SLC4A1AP, H3C12, ZNF165, IQGAP1, H2BC5, WNT10A, ZBED4, PTPN7, FGF2, EHD1, CDK4, H4C11, H2AC6, NOTUM, SMPD4, FASN, BST2, SYVN1, GARRE1, ZNRF3, SOX9, TIMP4, ZSCAN16, FAU, HLA-DQB1, ZNF425, WDR5B, PC, UBE2T, MYEOV, OR2H1, CIMIP6, OR12D3, H2AC17, RORC, PPP1R3B, AGMO, XBP1, IGSF1, ZKSCAN3, RNF5, GRK3, TUBA3E, MAPRE1, RBFA, TTLL13, XKR6, BRD1, CCDC117, OAZ3, SUGCT, IL1B, HSPA1B, ADCY3, KREMEN1, PIM3, FAM110D, SENP3, OR11A1, ARHGAP10, PITPNM2, RALB, H4C3, LAMC1, EDNRA, KIF21B, FST, FHOD3, LUZP1, SLC16A3, TNPO3, AFG2A, CNNM2, COL4A6, SYTL4, ZCCHC8, KLF3, RSRC2, CRELD2, TRIM26, HCAR3, PDGFB, SART1, CDK2AP1, HLA-DQA1, SLC66A3, H3C10, ZC3H7B, FEV, H2BC15, CCDC134, SLC29A2, ARMC8, FAM167A, USP1, DTX3, TIMP3, PARP12, EFCAB8, NUDT6, IRX2, TBPL1, ZSCAN31, C22orf31, CPVL, MRPL49, MPZL1, KPNA1, CHIC1, PDCD2L, CLIP1, FERMT3, OVOL1, BATF2, GAL3ST3, H1-5, ZNF311, NT5C2, LAMC2, HCAR1, AS3MT, MIX23, F10, FABP2, ZNF184, KAT5, TRIM15, ARL2, OGFOD2, SNRNP35, MCRIP2, METTL26, TIGD3, FGF1, FADS1, BTN3A3, DUSP16, ASAP2, ZKSCAN8, BABAM2, ARL6IP4, P4HA2, MRPS28, FCHO2, CLEC16A, IFNA13, L3MBTL3, CSTA, CEMP1, MTIF3, ZNRD2, NKAPL, WDFY4, TRIM31, C4A, H3C11, SEMA4B, WTIP, FGFR2, SLC25A45, RAB3IL1, SCAND3, WNT6, SKIDA1, ANGPTL3, BLK, H2AC14, ZNF398, ABT1, IRF5, OR5V1, NSMCE2, PARD6G, PAG1, CIB1, AMDHD2, H2BC13, PSMA6, ZNF786, LIPC, MTRFR, AVIL, CCDC160, EEF1AKMT3, H2BC14, FGF10, NGRN, RNPEP, ELF3, PIK3R1, DEXI, PDLIM4, SOX7, TMEM258, PINX1, MEI1, DLG1, ZSCAN9, METTL1, ZKSCAN4, RAPGEF5, NR3C1, GMDS, ZFP57, H2AC13, TSPAN8, STIP1, SPPL2A, NUDT22, COL4A4, ARHGEF25, SPDYC, PTPRS, LIF, SFXN2, TUFT1, FEN1, H1-4, FGF13, OR14J1, MYRF, DPF2, FAM89B, IDH2, EHBP1, GTF3C5, UBQLN1, BNC2, PIK3R3, RRP12, SLC22A4, MAF, FADS2, IL17C, CDK5RAP1, ZNF16, RPL7, FAM162A, POTEF, ATP1B2, LTBP3, TMCC2

Column: 41431_2023_1326_MOESM8_ESM.xlsx-Sheet1-Unnamed_6
Genes (135): INCENP, CDKN1B, EML3, AP5B1, RERE, SMG7, ARL2, IQGAP1, TUT1, CSKMT, CPSF7, FMOD, KDM5B, FAR1, EHBP1L1, BTBD10, B3GAT3, SIPA1, MAP4K2, MAP3K11, KAT5, PRKCB, CDC42EP2, CD69, ERRFI1, RAB3GAP2, UBXN1, FRMD8, PDGFB, MEN1, ZDHHC24, LTBP3, CRTC3, TMEM132A, ZBED5, TTC28, NFASC, CDCA5, MYRF, SCD, VPS51, EPRS1, FASN, FADS1, PPP1R12B, TMEM183A, FST, BMAL1, HTRA1, ROM1, RAB3IL1, LITAF, SOCS1, BAD, RNF2, ETV6, ATG2A, TSPAN8, SLC25A45, NPL, CNOT2, BANF1, PITPNB, SAC3D1, METTL22, ARPC5, ADIPOR1, CST6, ALDOC, LYPLAL1, SLC22A4, SREBF2, PARVA, CYB5R1, PKP1, ABCG1, NCF2, DHX9, FAU, HEBP1, CREBL2, HMGCS1, FTH1, RABIF, PPFIA4, TSEN15, TMEM258, BRD1, EHD1, BEST1, C1orf21, UBE2T, DHCR24, TM7SF2, SAXO4, SLC45A1, RNASEL, FADS2, DNAJC1, CDC42SE2, LGR6, OXLD1, POLA2, RSL1D1, PDK2, RRP15, LAMC2, HNRNPUL2, NMNAT2, ATG7, CCT2, ARHGEF12, FEN1, RELA, CAPN1, CDC42BPG, ITGA1, SREBF1, RGL1, KLHL12, DAGLA, OTUB1, EEF1G, IDH2, HGS, LAMC1, PEX11A, SF1, GANAB, DUSP16, TEAD1, ZNRD2, PPP1R15B, VPS37C, SLC16A3

Column: 41431_2023_1326_MOESM8_ESM.xlsx-Sheet1-Unnamed_7
Genes (186): TMEM186, HMGCS1, VPS51, VGLL4, FAR1, SAXO4, SCYL1, ARPC5, CYP27A1, IQGAP1, KLHL12, NMNAT2, LITAF, ARL2, LYPLAL1, MRPL49, FDFT1, NAALADL1, TEAD1, HNRNPUL2, FMOD, VPS37C, PELO, TMEM258, EEF1G, CCDC137, PRR4, TMEM132A, LAMC2, CFL1, YWHAH, CDC42SE2, XBP1, ANPEP, PPP1R12B, TSEN34, FEN1, ZFPL1, ATP11B, CYB5R1, CD7, DCXR, GSPT1, BBS1, SOX9, KDM5B, SOCS1, CTSF, MT2A, MEN1, BMAL1, NGRN, BAD, ALDOC, ROM1, TMEM183A, RAB3GAP2, CIB1, CLEC16A, SLC22A4, SEMA4B, PEX11A, FADS1, BEST1, GANAB, NFASC, CST6, LGR5, NPL, UNC45A, CDC42BPG, UBE2T, ARL16, PARVA, EHBP1L1, SIPA1, SLC45A1, ATG2A, LGR6, RAF1, PPP2R5B, MYRF, SMOX, CREBL2, PRKCB, DPF2, MANSC1, SREBF1, AP3S2, RAB3IL1, KCNK7, CRTC3, INSIG1, IRF1, SNX15, OVOL1, TSEN15, UBXN1, FASN, SAC3D1, INCENP, LTBP3, B3GAT3, CLEC2B, RSL1D1, CNOT2, PKP1, HTRA1, FADS3, CDC42EP2, PARVB, RNASEL, RAPGEF6, RELA, FADS2, DUSP16, PTPRB, MAP3K11, DRAP1, AP5B1, ETV6, KAT5, SMG7, MUS81, TM7SF2, RAB3IP, PDGFB, FAM89B, CCT2, EML3, CAPN1, BTBD10, ZBED4, CD69, EHD1, RNF2, NDUFS4, CSKMT, SLC25A45, CDCA5, SREBF2, ZBED5, RGL1, GALNT18, BANF1, FAU, LAMC1, DNAJC1, PACS1, CCS, OTUB1, RABIF, CIITA, CPSF7, HEBP1, DAGLA, ZNRF3, DHCR24, NCF2, ABCA1, SF1, MTA2, EPRS1, DHX9, C1orf21, FTH1, PPP1R15B, SLC16A3, ARHGEF12, IDH2, RERE, POLA2, SART1, EFEMP2, RRP15, ADIPOR1, FRMD8, SCD, CDKN1B, MAP4K2, TXNDC11, PPARG, PAIP1, TUT1, ABCG1, PPFIA4

Column: 41431_2023_1326_MOESM8_ESM.xlsx-Sheet1-Unnamed_8
Genes (219): TXNDC11, P4HB, IRF1, ZNHIT2, AP3S2, CNOT2, EHBP1L1, SYN2, SEMA4B, ADIPOR1, IL6ST, KLHL12, SREBF1, RFNG, NDUFS4, ATP11B, DHCR24, PPFIA4, CCT2, RNF2, TAMM41, CDCA5, CPSF7, FADS3, PACS1, OTUB1, ROM1, LGR5, UBXN1, MEN1, BMAL1, CCS, MTA2, DUSP16, ARL16, PPP1R15B, FEN1, HEBP1, ZFPL1, RAF1, DPF2, SLC25A45, NCF2, PLK2, RELA, PDGFB, EMP2, SCYL1, EIF1AD, INCENP, OXLD1, EHD1, KREMEN1, NGRN, ALG12, ZDHHC24, SF3B2, FMOD, MANSC1, DRAP1, MYRF, CLEC16A, SART1, FAU, ETV6, HTRA1, BAD, FTH1, CLEC2B, C11orf68, PEX11A, BBS1, RNASEH2C, MRPL12, EFEMP2, TSEN34, LITAF, HMGXB4, SCD, TMEM258, TTC28, NUBP1, P4HA2, GSPT1, MAP4K2, CARHSP1, PAIP1, RCCD1, TMEM186, WNT10A, PPP1R12B, CRTC3, CIB1, EDNRA, RTCB, ARPC5, CFL1, FADS1, KDM5B, ARL2, MRPL49, OVOL1, TEAD1, BTBD10, C1orf21, IDH2, LGR6, CDKN1B, TSPAN8, RAB3GAP2, CREBL2, FDFT1, POLA2, CYB5R1, SIPA1, ASPSCR1, EML3, CST6, CD7, APOLD1, ANPEP, UNC45A, HDDC3, NNT, LAMC2, PRR4, LTBP3, USP7, NMNAT2, LAMC1, TMEM132A, DNAJC1, B3GAT3, SREBF2, CTSF, TIMP3, SLC22A4, RAPGEF6, MAP3K11, ITGA2, XBP1, ITGA1, TM7SF2, DHX9, RABIF, NFASC, CDC42BPG, KAT5, ABCG1, TSEN15, FADS2, NAALADL1, SQLE, SNX15, PARVA, RAB3IP, ZNRF3, SOX9, PTPRB, OGFOD3, FAR1, FIBP, UBE2T, ZBED5, ABCA1, SAXO4, RRP15, RGL1, SECTM1, RAB3IL1, VPS37C, CD164, SYVN1, SMG7, CAPN1, RSL1D1, PKP1, PRKCB, AP5B1, TMEM183A, RMI2, ARHGEF12, VPS51, ALDOC, CIITA, BANF1, GPS1, MAP3K1, ATG2A, PPP2R5B, CD69, DAGLA, GANAB, HAPSTR1, SOCS1, SLC29A2, MT2A, PPARG, HMGCS1, PARVB, NFIL3, CDC42EP2, KIF3A, EPRS1, SLC16A3, IQGAP1, SF1, BCL11A, TSEN2, FASN, FAM89B, SAC3D1, SLC22A5, TUT1, EEF1G, GALNT18, FRMD8, HNRNPUL2, YWHAH

Column: 41431_2023_1326_MOESM8_ESM.xlsx-Sheet1-Unnamed_9
Genes (225): EMP2, ETV6, SOCS1, CCT2, ROM1, PPP1R12B, VGLL4, ARPC5, KAT5, OGFOD3, SREBF2, CST6, AP3S2, SLC29A2, HNRNPUL2, ANPEP, RAD50, CTSF, DRAP1, DUSP16, CD69, SQLE, BMAL1, CLEC2B, HAPSTR1, RAB3GAP2, PLK2, RCCD1, PDGFB, FADS2, CAPN1, ARL15, TXNDC11, P4HA2, BEST1, ABCG1, SMOX, CARHSP1, SNX15, PEX11A, FIBP, BAD, PACS1, MRPL12, CYBC1, SLC25A10, XBP1, ZBED4, INSIG1, POLA2, FAU, RGL1, FAM89B, CYP27A1, CD164, P4HB, GALNT18, SLC16A3, PPARG, DUS1L, LGR5, LTBP3, ZFPL1, FDFT1, OTUB1, FAR1, MEN1, HEBP1, METTL22, BANF1, SCD, CDC42EP2, SIPA1, TSPAN8, SAC3D1, ATG7, CREBL2, CDC42BPG, IDH2, MOCS2, HEXD, ATG2A, ZNF710, MAP4K2, EFEMP2, PDLIM4, SYVN1, GPS1, RNASEH2C, SF3B2, TIMP3, YWHAH, SART1, PPP1R15B, SAXO4, SEMA4B, FTH1, ARHGEF12, PRKCB, CIITA, RAB3IL1, UBXN1, TOM1, NGRN, ADIPOR1, HMGCS1, NOTUM, KDM5B, SLC35A5, MAP3K11, CPSF7, ZC3H7A, ZDHHC24, PTPRB, KREMEN1, DENND6B, ITGA2, RABIF, RNF2, HGS, RELA, C11orf68, RTCB, CCDC137, ZNHIT2, VPS37C, SF1, CCS, TM7SF2, TSEN15, EHBP1L1, LITAF, EEF1G, NFIL3, BTBD10, TEAD1, LAMC1, MANSC1, USP7, INCENP, OVOL1, ZNRD2, KCNK7, IL6ST, ZNRF3, EML3, NFASC, TUT1, FBXO7, FRMD8, HMGXB4, GSPT1, CSNK1D, CFL1, CNOT2, PCYT2, FASN, TSEN34, C1orf21, MAP3K1, TMEM132A, DPF2, MYRF, ARL16, PARVA, EHD1, CLEC16A, APOLD1, CDKN1B, RRP15, AP5B1, PRR4, DNAJC1, CYB5R1, FMOD, GPX8, EDNRA, VPS51, SLC25A45, MRPL49, TMEM258, SLC5A1, TTC28, RFNG, SYN2, CRELD2, MUS81, PPP2R5B, IRF1, TSEN2, HTRA1, BBS1, B3GAT3, ABCA1, EIF1AD, EPRS1, UBE2T, ALDOC, PDK2, FADS3, TMEM186, FEN1, ARL2, SREBF1, PKP1, LAMC2, ZCCHC10, BRD1, SNN, MT2A, TMEM183A, CDCA5, IQGAP1, MTA2, CRTC3, CIB1, FADS1, SCYL1, TIMP4, KLHL12, SOX9, RAB3IP, SMG7, RAF1, NUBP1

Column: 41431_2023_1326_MOESM8_ESM.xlsx-Sheet1-Unnamed_10
Genes (236): SLC29A2, CPSF7, INCENP, TMEM183A, FIBP, PDGFB, OXLD1, CYB5R1, SOCS1, POLA2, YWHAH, ARL2, TEAD1, ZNRF3, METTL22, BBS1, SUGCT, FAM89B, TMEM258, TAMM41, MOCS2, SCD, OTUB1, CARHSP1, RAB3IP, TM7SF2, MAP3K11, CCT2, GALNT18, SLC25A10, EEF1G, RSL1D1, ABCG1, P4HA2, RFNG, ARHGEF12, TUT1, ALG12, KAT5, MKRN2, ASPSCR1, SYN2, UNC45A, RAB3IL1, TSPAN8, ZC3H7A, MTA2, FDFT1, RAC3, ZBED5, HEBP1, HDAC10, SREBF1, CLEC2B, DRAP1, SLC22A4, LGR5, CSKMT, FST, EHD1, DCXR, PLK2, ITGA1, PITPNB, OGFOD3, SOX9, SQLE, TMEM186, SF1, MEN1, ZBED4, PPARG, CDCA5, SIPA1, ALDOC, USP7, CDC42SE2, TSEN2, MRPL12, NUDT7, FMOD, NCF2, CAPN1, HMGXB4, ETV6, PCYT2, FTH1, MAP3K1, SF3B2, LITAF, SLC16A3, C1orf21, CCS, SAC3D1, IQGAP1, TIMP4, HMGCS1, NGRN, ATG7, CIITA, PPP2R5B, FAU, INSIG1, AFF4, KLHL12, RCCD1, UBXN1, EML3, IDH2, SNN, SNX15, LTBP3, BEST1, ROM1, CD164, ARL16, CDKN1B, FADS3, IL6ST, RELA, NFIL3, PARVA, RTCB, DUSP16, IRF1, CREBL2, RRP15, SMOX, DAGLA, CFL1, DUS1L, ZNF710, PACS1, PPP1R15B, EPRS1, GSPT1, ATP6V0E2, NARF, FASN, KCNK7, RNF2, SART1, RABIF, KREMEN1, AP5B1, FAR1, ZNRD2, PEX11A, PPP1R12B, BAD, ATG2A, MAP4K2, SYVN1, NNT, CSNK1D, PIM3, SKP1, SEMA4B, CIB1, HAPSTR1, ZFPL1, AP3S2, TXNDC11, BCL11A, VPS37C, ANPEP, CRTC3, FADS1, GPX8, SECTM1, TOM1, SCYL1, TSEN34, SPECC1L, TMEM132A, MYRF, B3GAT3, VGLL4, EDNRA, CST6, RAF1, HEXD, ABCA1, WNT10A, SLC25A45, CHKB, CD7, EFEMP2, C11orf68, PRKCB, CLEC16A, EHBP1L1, EMID1, HSPA4, CYP27A1, CTSF, CYBC1, DNAJC1, OVOL1, MT2A, TTC28, CDC42BPG, HDDC3, FADS2, FRMD8, CDC42EP2, MRPL49, ZDHHC24, QPCT, TRABD, CNOT2, ITGA2, BMAL1, MANSC1, PTPRB, FEN1, XBP1, EMP2, VPS51, SREBF2, FBXO7, KIF3A, ANAPC11, NUBP1, HTRA1, KDM5B, CD69, RNASEH2C, BANF1, P4HB, SLC22A5, RAD50, TIMP3, HGS, RAB3GAP2, GPS1

Column: 41431_2023_1326_MOESM8_ESM.xlsx-Sheet1-Unnamed_11
Genes (242): CAPN1, CST6, RAPGEF6, LAMC2, MOCS2, XBP1, B3GAT3, LYPLAL1, ARL15, TXNDC11, ZNRD2, ITGA1, FAM89B, RMI2, EDNRA, RRP15, UNC45A, LTBP3, DUS1L, SF3B2, PPARG, VGLL4, GPS1, FEN1, SQLE, SEMA4B, RNASEH2C, CSNK1D, KLHL12, ADIPOR1, ZBED5, ANPEP, HGS, PPP1R15B, MUS81, MEN1, PARVB, YWHAH, CNOT2, BBS1, EMID1, EIF1AD, CRTC3, CRELD2, OGFOD3, NUDT7, PPFIA4, SREBF2, MAP4K2, IQGAP1, DNAJC1, PIM3, FADS2, SLC25A45, FADS3, VPS37C, CDCA5, SART1, WNT10A, SOX9, SLC25A10, FASN, CLEC2B, NGRN, GALNT18, TSEN2, CPSF7, ASPSCR1, INSIG1, HTRA1, BCL11A, FAU, HDAC10, ALYREF, IL6ST, AFF4, SYVN1, ZNRF3, TUT1, INCENP, METTL22, FBXO7, CHKB, ARL2, SIPA1, OTUB1, ABCG1, ATG7, HAPSTR1, PELO, ALDOC, FRMD8, RTCB, HMGCS1, SLC22A5, CDC42BPG, CFL1, SCD, FDFT1, CCDC137, PEX11A, ZC3H7A, CYP27A1, LRRC45, TM7SF2, EHD1, ABCA1, TOM1, TSPAN8, C11orf68, TTC28, MYRF, SLC29A2, MT2A, MANSC1, PDGFB, PLK2, SPECC1L, TMEM132A, RAD50, BMAL1, KIF3A, NUBP1, FADS1, P4HA2, RABIF, MAP3K11, KAT5, CHCHD4, DCXR, SNX15, SAC3D1, CCT2, FIBP, HEBP1, CTSF, MTA2, PCYT2, DPF2, AP5B1, ZDHHC24, SECTM1, GPX8, TRABD, ETV6, MRPL12, SYN2, NDUFS4, KREMEN1, MAP3K1, SNN, CCDC57, BTBD10, CREBL2, RELA, CLEC16A, IDH2, ZCCHC10, PDLIM4, PTPRB, RSL1D1, ATP11B, NNT, RAB3IP, NARF, SOCS1, CIB1, DUSP16, SKP1, GSPT1, HMGXB4, OXLD1, RCCD1, SREBF1, FTH1, TSEN34, CCS, CDKN1B, EHBP1L1, HDDC3, CDC42EP2, OVOL1, RAF1, TMEM186, ZNHIT2, PITPNB, UQCRQ, MRPL49, EFEMP2, ITGA2, CD69, FST, FAR1, RAB3GAP2, CYB5R1, TIMP4, PPP2R5B, P4HB, CD164, USP7, PDK2, DAGLA, POLA2, CYBC1, MKRN2, BANF1, PPP6R2, ARHGEF12, RAC3, EMP2, NFASC, SLC16A3, SLC35A5, SLC5A1, QPCT, TIMP3, PACS1, GANAB, RFNG, VPS51, UBXN1, APOLD1, IRF1, CARHSP1, LITAF, ANAPC11, CIITA, ALG12, TEAD1, SLC22A4, NFIL3, CD7, ZFPL1, ATG2A, AP3S2, ZNF710, BAD, SCYL1, SMOX, PRKCB, LGR5, TLCD5

Column: 41431_2023_1326_MOESM8_ESM.xlsx-Sheet1-Unnamed_12
Genes (232): HTRA1, CIB1, GPS1, NOTUM, SF3B2, TUT1, USP7, HMGCS1, IQGAP1, NNT, TIMP3, SKP1, CSNK1D, SYVN1, ITGA1, KAT5, ZNRF3, CLEC16A, TM7SF2, DRAP1, SMOX, MUS81, MAP3K11, SREBF2, ATP6V0E2, PTPRB, BCL11A, SLC25A10, EMP2, CRTC3, SAC3D1, SOCS1, UNC45A, PIM3, GPX8, NGRN, EDNRA, TSEN34, ETV6, PDGFB, RMI2, EHD1, PRKCB, MEN1, EFEMP2, ARHGEF12, FADS3, RABIF, PELO, B3GAT3, CLEC2B, ZCCHC10, SUGCT, VGLL4, SIPA1, RAD50, FIBP, HMGXB4, ANPEP, GSPT1, EHBP1L1, TXNDC11, LGR5, RAF1, TOM1, FTH1, PPFIA4, ATG7, TSPAN8, EML3, SLC22A4, OTUB1, SCYL1, NMNAT2, SOX9, MOCS2, IDH2, ABCA1, SLC16A3, NUBP1, RRP15, SPECC1L, TMEM132A, CCT2, RAB3IL1, BTBD10, LTBP3, AFF4, TEAD1, ARL2, CCDC137, CHCHD4, INSIG1, ITGA2, DPF2, TIMP4, RAC3, QPCT, P4HB, SLC22A5, CCS, NARF, UQCRQ, RELA, HAPSTR1, LYPLAL1, PCYT2, ZFPL1, HDAC10, FDFT1, CYP27A1, HEXD, BMAL1, PACS1, TSEN2, SEMA4B, ALYREF, SREBF1, BAD, FBXO7, CAPN1, FEN1, MT2A, OGFOD3, SELENOO, FASN, TAMM41, CRELD2, SLC35A5, BBS1, INCENP, MYRF, TTC28, MTA2, SART1, BEST1, AP3S2, FADS1, PLK2, CDC42SE2, MANSC1, SQLE, DCXR, FADS2, CNOT2, VPS37C, SLC25A45, IL6ST, ARL15, CTSF, NUDT7, ASPSCR1, XBP1, HSPA4, SF1, MAP4K2, SCD, DAGLA, DNAJC1, CFL1, CDC42EP2, BANF1, ZBED4, HEBP1, FST, HSPB3, NFIL3, PITPNB, RFNG, NFASC, SECTM1, TLCD5, CD164, LITAF, ZNRD2, HDDC3, PDLIM4, YWHAH, CREBL2, CHKB, RTCB, TMEM186, FAR1, CCDC57, P4HA2, RSL1D1, KREMEN1, ALDOC, PPP1R15B, SLC29A2, SYN2, SNN, FAM89B, ABCG1, CYBC1, CIITA, PPP2R5B, CD69, CDCA5, PRR4, CARHSP1, CDKN1B, CD7, ZC3H7A, POLA2, SLC5A1, OVOL1, ATP11B, WNT10A, HGS, PPP1R27, UBXN1, PARVB, PPARG, RAB3GAP2, MRPL49, MKRN2, IRF1, ANAPC11, DUS1L, EMID1, TMEM43, TMEM183A, PAIP1, TMEM258, FAU, NDUFS4, MAP3K1, RAPGEF6, MRPL12, PPP6R2, ROM1

Column: 41431_2023_1326_MOESM8_ESM.xlsx-Sheet1-Unnamed_13
Genes (214): RFNG, PRKCB, RRP15, EDNRA, RAB3IP, FAR1, UNC45A, DCXR, PDLIM4, CLEC16A, OTUB1, TSEN34, CCDC137, PDGFB, LGR5, CAPN1, CNOT2, MAP3K1, PTPRB, TIMP4, GSPT1, NNT, DPF2, BRD1, SEMA4B, EMP2, DRAP1, NUBP1, BCL11A, TUT1, H1-5, P4HA2, FTH1, MTA2, LITAF, CHCHD4, MRPL49, POLA2, PARVB, DAGLA, CTSF, CD69, ANAPC11, EMID1, ITGA2, SF1, ALYREF, TMEM258, CREBL2, TSEN2, ANPEP, SLC25A10, KREMEN1, ABCA1, SLC16A3, CDCA5, DENND6B, SOX9, CCS, EHBP1L1, SNN, P4HB, ATP11B, DUSP16, CD164, MAP4K2, RTCB, XBP1, TMEM43, OVOL1, FRMD8, CARHSP1, HGS, PRR4, RAB3IL1, PAIP1, BMAL1, CLEC2B, GPX8, HSPA4, EIF1AD, ZFPL1, FIBP, MEN1, SLC22A5, SF3B2, ATP6V0E2, DNAJC1, B3GAT3, SMOX, ABCG1, RAPGEF6, MOCS2, SPECC1L, LTBP3, SYN2, SHROOM1, VPS37C, VPS51, FBXO7, NARF, IL6ST, RELA, TM7SF2, ARL15, CDC42EP2, CCT2, RAF1, MANSC1, SLC29A2, IDH2, CDC42BPG, RAD50, SNX15, CRELD2, FADS2, KLHL12, SLC5A1, HDDC3, HSPB3, QPCT, C11orf68, PPP2R5B, KIF3A, SLC35A5, TXNDC11, CSNK1D, PPP6R2, HAPSTR1, TTC28, ROM1, PACS1, TSPAN8, CFL1, PCYT2, TMEM132A, CDKN1B, SKP1, FADS3, IQGAP1, MKRN2, TIMP3, SCD, FADS1, ZDHHC24, UBXN1, FAM89B, YWHAH, EHD1, MRPL12, ASPSCR1, ARHGEF12, CIB1, CD7, LYPLAL1, EML3, SREBF1, MT2A, ZNRF3, FDFT1, NDUFS4, HEBP1, RSL1D1, RMI2, SLC22A4, NUDT7, PPARG, HMGCS1, CYP27A1, PELO, VGLL4, IRF1, PIM3, NFIL3, CDC42SE2, GANAB, SMG7, BAD, ATG7, CRTC3, SREBF2, PDK2, PPP1R27, CYBC1, PLK2, CCDC57, SYVN1, KAT5, SOCS1, TOM1, SQLE, CHKB, RAC3, MAP3K11, ZC3H7A, FST, AFF4, ITGA1, CIITA, WNT10A, ATG2A, ZBED4, INSIG1, MYRF, HDAC10, BANF1, SIPA1, BEST1, OGFOD3, FASN, UQCRQ, ARL2, PITPNB, FEN1
